Source: Rummagene, which extracts columns of genes from supplementary tables. Genes are given as human symbols even where the study used another organism, and not in the table's order.

Genes (8): PIK3CA TP53 RB1 FLT3 IL7R NOTCH1 KIT PTEN
Column: 12672_2024_Article_950.nxml-Table_2-Serial_case_no

Genes (5): PTEN TGFBR1 CD44 KRT14 STK11
Column: 12672_2024_950_MOESM1_ESM.docx-2-Antibody_target

Paper: PMC10987432
